Paper: PMC12822963 (part 1 of 2)
Gene lists read by software from the paper's tables and supplementary files (Rummagene). Names were converted to human gene symbols, whatever the organism studied; row order is not kept.

Column: pone.0339296.s004.xlsx-Sheet1-PRKN
Genes (1676): A1BG, A2M, AAAS, AAMP, AARS1, AARS2, ABAT, ABCB10, ABCB7, ABCD3, ABCE1, ABCF1, ABCF2, ABCF3, ABHD12, ABI2, ACAA2, ACACA, ACAD11, ACAD9, ACADSB, ACADVL, ACAT1, ACBD3, ACIN1, ACLY, ACO2, ACOT9, ACOX1, ACSF3, ACSL3, ACSL4, ACTB, ACTBL2, ACTC1, ACTG1, ACTL6A, ACTN1, ACTN4, ACTR10, ACTR1A, ACTR2, ACTR3, ACTRT1, ADAM17, ADD3, ADH5, ADPGK, ADSL, ADSS2, AFG2A, AFG3L2, AGK, AGO2, AGPS, AHCY, AHCYL1, AHSA1, AHSG, AIFM1, AIMP2, AKAP1, AKAP11, AKAP8L, AKR1E2, AKT1, ALB, ALDH16A1, ALDH18A1, ALDH1B1, ALDH2, ALDH3A2, ALDH5A1, ALDH7A1, ALDH9A1, ALDOA, ALG1, AMBRA1, AMFR, ANAPC7, ANKFY1, ANKRD13A, ANLN, ANO6, ANXA1, ANXA2, ANXA5, AP1B1, AP1G1, AP1M1, AP2A1, AP2M1, AP3B1, AP3D1, AP3M1, APAF1, APBB1, APEH, APMAP, APOB, APP, APRT, ARCN1, ARF4, ARFIP2, ARHGAP1, ARHGAP26, ARHGEF1, ARHGEF2, ARIH1, ARIH2, ARL6IP5, ARL8B, ARMCX2, ARMCX3, ARPC2, ARPC4, ASMTL, ASNS, ASS1, ATAD3A, ATAD3B, ATAD3C, ATF5, ATG12, ATG13, ATG14, ATG16L1, ATG2A, ATG2B, ATG4A, ATG4B, ATG4C, ATG4D, ATG5, ATG7, ATG9A, ATG9B, ATIC, ATM, ATP1B1, ATP2A2, ATP4A, ATP5F1A, ATP5F1B, ATP5IF1, ATP5PB, ATP6AP1, ATP6V0D1, ATP6V1A, ATP6V1B2, ATP6V1G1, ATP6V1H, ATP7B, ATXN10, AUP1, B3GAT3, BABAM2, BAG2, BAG3, BAG4, BAG5, BAG6, BAK1, BAX, BBC3, BCAS3, BCAT2, BCCIP, BCKDHA, BCKDK, BCL2, BCL2L1, BCL2L13, BCS1L, BECN1, BET1, BEX2, BIRC2, BLMH, BLOC1S1, BLTP3A, BLVRA, BNIP3, BNIP3L, BRIX1, BSG, BST2, BUB3, BYSL, BZW1, BZW2, C1QBP, C9orf72, CA2, CAD, CALCOCO2, CALR, CALU, CAMK2D, CAND1, CANX, CAP1, CAPN1, CAPN11, CAPN2, CAPZB, CARM1, CARS1, CARS2, CAT, CAV1, CBL, CBR1, CCAR1, CCDC47, CCT2, CCT3, CCT4, CCT5, CCT6A, CCT7, CCT8, CCZ1B, CD44, CD55, CD81, CDC20, CDC27, CDC34, CDC37, CDC5L, CDC73, CDIPT, CDK1, CDK11A, CDK5RAP3, CDK8, CDKAL1, CDKN2A, CERS1, CFAP20, CFL1, CHAF1B, CHCHD10, CHCHD3, CHD4, CHDH, CHEK2, CHMP2A, CHMP5, CHUK, CIAO1, CISD1, CISD2, CKAP4, CKB, CLEC16A, CLIC1, CLINT1, CLP1, CLPB, CLPP, CLPTM1L, CLTC, CLU, CLUH, CMAS, CNDP2, CNN3, CNOT4, CNP, COASY, COG6, COPA, COPB1, COPB2, COPG1, COPZ1, COQ6, CORO1A, CORO1B, CORO1C, CORO7, COX15, CPNE1, CPNE3, CPS1, CPSF2, CPSF6, CPT1A, CPVL, CREB1, CRLF3, CRNKL1, CRTAP, CS, CSDE1, CSE1L, CSK, CSNK2A1, CSNK2A2, CSNK2B, CSTF1, CSTF3, CTBP1, CTBP2, CTNNB1, CTNNBL1, CTNND1, CTPS1, CTSK, CTTN, CUL1, CUL2, CUL3, CUL4A, CUL4B, CUL5, CWC22, CYB5R1, CYC1, CYP20A1, CYP51A1, DAP3, DARS1, DARS2, DAZAP1, DBN1, DBR1, DCAF8, DCD, DCPH1, DCTN4, DCXR, DDB1, DDB2, DDI2, DDOST, DDX1, DDX17, DDX18, DDX19A, DDX21, DDX23, DDX27, DDX39A, DDX39B, DDX3X, DDX46, DDX47, DDX49, DDX5, DDX52, DDX54, DDX56, DDX6, DEF8, DEK, DELE1, DERA, DGKE, DHFR, DHRS7B, DHX15, DHX29, DHX30, DHX38, DHX57, DHX9, DIAPH2, DIS3, DISC1, DKC1, DLD, DLST, DNAJA1, DNAJA2, DNAJA3, DNAJC3, DNAJC7, DNM1L, DNM2, DNMT1, DNPEP, DOCK7, DPM1, DPP3, DPP9, DPYSL2, DPYSL3, DPYSL5, DRG1, DRG2, DSG2, DSP, DTL, DTYMK, DUSP1, DYNC1H1, DYNC1I2, DYNC1LI1, EARS2, EDC3, EDC4, EED, EEF1A1, EEF1G, EEF2, EFTUD2, EHD1, EHD4, EIF2AK1, EIF2AK2, EIF2B1, EIF2B3, EIF2B5, EIF2S1, EIF2S2, EIF2S3, EIF3A, EIF3B, EIF3C, EIF3D, EIF3E, EIF3F, EIF3G, EIF3I, EIF3L, EIF4A1, EIF4A2, EIF4A3, EIF4G1, EIF4G2, EIF5B, EIPR1, ELAC2, ELAVL1, ELP1, ELP3, EMC1, EMC4, EMD, EML2, ENO1, EP300, EPB41L3, EPB41L5, EPHA2, EPHX1, EPPK1, EPRS1, EPS15, EPS8L2, ERAL1, ERLIN2, ERO1A, ESYT1, ESYT2, ETF1, ETFB, EWSR1, EXD2, EXOC4, EXOSC10, F13A1, FADS2, FADS3, FAF1, FAF2, FAM120A, FAM20B, FANCC, FAR1, FARSA, FARSB, FASN, FASTKD4, FASTKD5, FBL, FBXL18, FBXL4, FBXO22, FBXO3, FBXO7, FBXW11, FBXW7, FDPS, FDXR, FECH, FEN1, FERMT2, FH, FIG4, FIS1, FKBP15, FKBP4, FKBP8, FLII, FLNA, FLNB, FLNC, FLOT1, FLOT2, FLT3, FMR1, FNIP2, FNTB, FOXO3, FSCN1, FTMT, FTSJ3, FUBP3, FUNDC1, FUS, FXR1, FXR2, FYCO1, FZD5, G3BP2, G6PD, GABARAP, GABARAPL1, GABARAPL2, GADD45GIP1, GAK, GALK1, GANAB, GAPDH, GAPVD1, GARS1, GART, GATAD2B, GBA1, GBF1, GCC1, GCDH, GCLC, GDAP1, GDI1, GDI2, GFAP, GFM1, GFPT1, GFPT2, GHDC, GLB1, GLS, GLT8D1, GLUD1, GLUL, GMDS, GMPPA, GMPS, GNA11, GNA13, GNAI2, GNAS, GNB2, GNL1, GNL2, GNL3, GOLGA4, GOLGA5, GOLGB1, GOPC, GORASP2, GOSR1, GOT1, GOT2, GPCPD1, GPD2, GPHN, GPI, GPS1, GPSM1, GPX4, GRHPR, GRN, GRWD1, GSK3A, GSPT1, GSTP1, GTF3C1, GTF3C4, GTF3C5, GTPBP1, GYS1, HACD3, HACL2, HADHA, HADHB, HARS2, HAT1, HAUS4, HBD, HBS1L, HCCS, HDAC1, HDAC2, HDAC3, HDAC6, HDGF, HDHD5, HDLBP, HGH1, HGS, HIF1A, HILPDA, HK1, HK2, HLA-A, HLA-C, HMBS, HMGB1, HMGCS1, HNRNPA1, HNRNPA2B1, HNRNPA3, HNRNPAB, HNRNPC, HNRNPD, HNRNPDL, HNRNPF, HNRNPH1, HNRNPH2, HNRNPK, HNRNPL, HNRNPM, HNRNPR, HNRNPU, HNRNPUL1, HP1BP3, HPF1, HPRT1, HRAS, HS1BP3, HS2ST1, HSD17B10, HSD17B12, HSDL2, HSP90AA1, HSP90AB1, HSP90B1, HSPA13, HSPA1A, HSPA1B, HSPA1L, HSPA2, HSPA4, HSPA4L, HSPA5, HSPA6, HSPA8, HSPA9, HSPB1, HSPD1, HSPH1, HTRA2, HTT, HUWE1, HYOU1, IAPP, IARS1, IARS2, IBA57, IDH1, IDH2, IDH3A, IDH3B, IDH3G, IGF1, IGF2BP1, IGF2BP2, IGF2BP3, IGF2R, IGFBP3, IKBKG, IL25, ILF2, ILF3, ILK, IMMT, IMPDH2, IPO5, IQGAP1, IRAK1, IRF3, IRGM, ITCH, ITPR2, IVD, JMJD6, JUP, KARS1, KDELR1, KDM3B, KEAP1, KHDRBS1, KHNYN, KIAA0232, KIAA1671, KIF11, KIF1A, KIF3A, KIF3B, KIF5B, KMT2C, KPNA2, KPNA4, KPNA5, KPNA6, KPNB1, KRAS, KRT1, KRT10, KRT15, KRT2, KRT9, KYAT3, L2HGDH, LAMP2, LANCL1, LANCL2, LAP3, LARS1, LARS2, LBR, LDB1, LDHA, LDHB, LGALS1, LGALS3BP, LIG3, LLGL1, LMAN1, LMCD1, LMNA, LMNB1, LMNB2, LMO7, LONP1, LONP2, LPCAT3, LRBA, LRCH2, LRCH4, LRPPRC, LRRC40, LRRC47, LRRC59, LRRK2, LTA4H, LUC7L2, LUC7L3, LYAR, LYPLA1, MACROH2A1, MADD, MAEA, MAGED2, MAGOHB, MAGT1, MAP1A, MAP1LC3A, MAP1LC3B, MAP1LC3B2, MAP1LC3C, MAP2K1, MAP2K2, MAP2K3, MAP2K7, MAP3K7, MAP4K4, MAPK1, MAPK14, MAPK15, MAPK3, MAPK8, MAPK9, MAPKAPK2, MARCHF5, MARS1, MAT2A, MATR3, MAVS, MBNL2, MBOAT7, MCCC2, MCL1, MCM2, MCM3, MCM4, MCM5, MCM6, MCM7, MCMBP, MCU, MDH1, MEGF8, METAP1, METTL17, METTL3, MFF, MFN1, MFN2, MIEF1, MIF, MIOS, MKRN2, MLF2, MMS19, MON1A, MON1B, MON2, MOV10, MRE11, MRI1, MRPL3, MRPL37, MRPL4, MRPL44, MRPS16, MRPS2, MRPS27, MRPS30, MRPS34, MRPS5, MRPS7, MRPS9, MSRB2, MST1, MT-CO2, MT-ND5, MT-ND6, MTA2, MTARC1, MTARC2, MTCH2, MTERF3, MTFP1, MTHFD1, MTM1, MTMR9, MTOR, MTPAP, MTX1, MTX2, MUC1, MUL1, MYBBP1A, MYH11, MYH9, MYLK, MYO19, MYO1B, MYO6, MYO9B, NAA10, NAA15, NAA16, NADK2, NADSYN1, NAE1, NAMPT, NAP1L1, NARF, NARS1, NARS2, NAT10, NAXE, NBN, NBR1, NCAPD2, NCKAP1, NCLN, NDC1, NDRG1, NDUFA10, NDUFA9, NDUFAF4, NDUFS1, NDUFS2, NDUFS7, NDUFV1, NEDD4L, NEFM, NELFB, NEXN, NFE2L2, NFKB1, NFKB2, NFS1, NIBAN2, NIPSNAP1, NIPSNAP2, NKAP, NKRF, NLE1, NLRP3, NLRX1, NMD3, NME1, NME4, NME6, NOD2, NONO, NOP2, NOP56, NOP58, NPEPPS, NPLOC4, NR1D1, NR4A1, NRF1, NSDHL, NSF, NSUN2, NT5C2, NT5DC2, NUCLEOLIN, NUDCD1, NUDT19, NUP155, NUP205, NUP214, NUP54, NUP85, NUP88, NUP93, NUP98, NXN, OAS3, OAT, OCIAD1, OCRL, OGT, OLA1, OMA1, OPA1, OPTN, ORC5, OSBP, OSBPL11, OSBPL5, OSBPL8, OSBPL9, OXCT1, OXSR1, P4HA1, P4HA2, P4HB, PA2G4, PABPC1, PABPC4, PAF1, PAFAH1B1, PAICS, PAK2, PALLD, PANK4, PAPSS1, PAPSS2, PARD6B, PARK7, PARL, PARP1, PATL1, PC, PCBP1, PCBP2, PCK2, PCNA, PCYOX1, PDCD6IP, PDE12, PDHA1, PDIA3, PDIA6, PDK1, PDK2, PDK3, PDLIM5, PDP1, PEDS1-UBE2V1, PELO, PES1, PEX13, PFAS, PFKL, PFKM, PFKP, PGAM1, PGAM5, PGD, PGK1, PGK2, PGM1, PGM2, PGM3, PGS1, PHAF1, PHB1, PHB2, PHF6, PHGDH, PI4K2A, PI4KB, PICALM, PIGK, PIGS, PIGT, PIK3C3, PIK3R4, PIN1, PINK1, PIP4K2B, PIP4K2C, PITRM1, PKM, PKN1, PKN2, PLAA, PLCG1, PLEC, PLEKHA1, PLOD2, PLRG1, PLSCR1, PM20D2, PMPCA, PMPCB, PMS2, PNO1, PNP, POFUT1, POLA2, POLD1, POLD2, POLR1C, POLR2B, POLR2H, POLR3A, POLR3B, POR, PPARGC1A, PPAT, PPFIA1, PPFIBP1, PPIB, PPIL4, PPM1B, PPM1F, PPM1G, PPME1, PPOX, PPP1R7, PPP2CA, PPP2R1A, PPP2R2A, PPP2R2D, PPP2R5C, PPP3CA, PPP5C, PPTC7, PPWD1, PRCC, PRDX1, PRDX4, PRDX6, PREB, PREP, PRIM1, PRIM2, PRKAA1, PRKAA2, PRKACA, PRKACB, PRKAG1, PRKAR1A, PRKAR2A, PRKCD, PRKCI, PRKD2, PRKD3, PRKDC, PRMT1, PRMT3, PRMT5, PRP4K, PRPF19, PRPF3, PRPF31, PRPF38B, PRPF4, PRPF6, PRPF8, PRPS1, PRPSAP1, PSAT1, PSMA7, PSMB2, PSMB5, PSMC1, PSMC3, PSMC4, PSMC5, PSMC6, PSMD1, PSMD11, PSMD12, PSMD13, PSMD14, PSMD2, PSMD3, PSMD4, PSMD6, PSMD8, PSMG3, PSPC1, PTBP1, PTCD3, PTEN, PTGES3, PTPMT1, PTPN1, PTPN11, PTRH2, PUF60, PUM2, PUS1, PWP1, PYCR1, PYGB, PYGL, QARS1, RAB10, RAB11FIP5, RAB1B, RAB21, RAB35, RAB7A, RABGAP1, RACGAP1, RACK1, RAD23B, RAD9A, RALGAPA1, RAN, RANBP2, RANGAP1, RAP1B, RARS1, RB1CC1, RBBP4, RBBP5, RBBP7, RBM12, RBM14, RBM22, RBM25, RBM39, RBMX, RCAN1, RCC1L, RCC2, RCN1, RDH13, RECQL, REEP5, RELA, RETREG1, RFC1, RFC2, RFC3, RFC5, RFWD3, RHOA, RHOT1, RHOT2, RIC8A, RIGI, RIMOC1, RIPK1, RMC1, RMDN3, RMP64, RNF121, RNF31, RNF41, RNH1, RNPEP, RO60, ROCK2, RPA1, RPL10, RPL10A, RPL11, RPL12, RPL13, RPL13A, RPL14, RPL15, RPL17, RPL18, RPL18A, RPL19, RPL21, RPL22, RPL24, RPL27A, RPL28, RPL29, RPL3, RPL32, RPL34, RPL35A, RPL36, RPL38, RPL4, RPL5, RPL6, RPL7, RPL7A, RPL8, RPL9, RPLP0, RPN1, RPN2, RPS11, RPS12, RPS14, RPS15A, RPS16, RPS17, RPS18, RPS2, RPS20, RPS23, RPS25, RPS26, RPS27A, RPS27L, RPS3, RPS3A, RPS4X, RPS5, RPS6, RPS6KA1, RPS6KA3, RPS8, RPS9, RPSA, RPTOR, RRAGA, RRAGC, RRM1, RSL1D1, RTCB, RTF1, RTN3, RTN4, RUVBL1, RUVBL2, SACM1L, SAE1, SAMHD1, SAMM50, SAR1A, SAR1B, SARS1, SARS2, SCAMP3, SCD, SCFD1, SCO2, SCRIB, SCRN1, SCYL1, SDCBP, SDHA, SEC16A, SEC22B, SEC23A, SEC23B, SEC24A, SEC24B, SEC24C, SEC31A, SEC61A1, SEC61B, SEC62, SEC63, SEH1L, SELENBP1, SENP3, SENP6, SEPTIN10, SEPTIN11, SEPTIN2, SEPTIN7, SEPTIN8, SEPTIN9, SERPINB1, SERPINB6, SERPINH1, SESN2, SF1, SF3A1, SF3A2, SF3B1, SF3B2, SFPQ, SFXN1, SGPL1, SH3GLB1, SHC1, SHMT1, SHMT2, SHPK, SIAH1, SIAH3, SIRT1, SIRT2, SIRT3, SKP1, SKP2, SLC12A2, SLC12A4, SLC12A6, SLC16A1, SLC25A1, SLC25A10, SLC25A12, SLC25A13, SLC25A22, SLC25A24, SLC25A25, SLC25A3, SLC25A4, SLC25A5, SLC2A3, SLC33A1, SLC3A2, SLC7A11, SLFN11, SMAD2, SMAD3, SMARCA4, SMARCA5, SMARCAD1, SMARCD1, SMARCD2, SMC1A, SMS, SMU1, SMURF1, SNAP47, SNCA, SND1, SNRNP200, SNRNP40, SNRNP70, SNTB2, SNX1, SNX17, SNX2, SNX27, SNX3, SNX30, SNX4, SNX6, SNX9, SOAT1, SORD, SPATA18, SPATA33, SPCS2, SPECC1, SPG21, SPHK2, SPTAN1, SPTBN1, SPTBN2, SPTLC1, SPTLC2, SQSTM1, SRC, SREBF1, SREBF2, SRP54, SRP68, SRP72, SRPK1, SRPRA, SRPRB, SRRM2, SRRT, SRSF1, SRSF4, SRSF6, SSB, SSRP1, ST13, ST7, STAM2, STARD7, STAT3, STEAP3, STIM1, STIP1, STK26, STK3, STK38, STK4, STOM, STOML2, STRAP, STRN4, STT3A, STT3B, STUB1, STX10, STX12, STX17, STXBP1, SUCLA2, SUDS3, SUGT1, SUN1, SWAP70, SYNCRIP, SYNE2, TAB1, TAF5, TAFAZZIN, TALDO1, TARDBP, TARS1, TARS2, TAX1BP1, TBC1D15, TBC1D17, TBC1D22A, TBC1D24, TBC1D4, TBC1D5, TBCE, TBK1, TBL1XR1, TBL2, TCHP, TCP1, TDRKH, TECR, TES, TEX10, TFE3, TFEB, TFG, TFRC, TGFB1, TGM2, THOC2, THOP1, THUMPD1, THUMPD3, TIGAR, TIMM23, TIMM44, TIPE1, TJP2, TLK2, TLN1, TM9SF3, TMEM11, TMEM165, TMEM33, TMEM43, TMPO, TMX3, TNF, TNPO1, TOM1, TOMM20, TOMM22, TOMM40, TOMM5, TOMM6, TOMM7, TOMM70, TOP1, TOR1AIP1, TOR1AIP2, TP53, TPP1, TPP2, TPT1, TRA2B, TRABD, TRAF2, TRAF6, TRAFD1, TRAP1, TRAPPC12, TRIM21, TRIM25, TRIM26, TRIM27, TRIM28, TRIM5, TRIP11, TRIP13, TRIP6, TRMT1, TRMT10C, TRMT5, TRMU, TRNT1, TSC2, TSEN2, TSG101, TSLIG3A, TSLIG3B, TSPO, TSR1, TTC38, TTC9C, TTLL12, TUBA1A, TUBA1B, TUBA1C, TUBA4A, TUBA8, TUBAL3, TUBB, TUBB2A, TUBB2B, TUBB3, TUBB4A, TUBB4B, TUBB6, TUBG1, TUBGCP3, TUFM, TUG1, TXN, U2AF1, U2AF2, U2SURP, UAP1L1, UBA1, UBA2, UBA3, UBA52, UBAP2L, UBB, UBC, UBE2A, UBE2D1, UBE2D2, UBE2D3, UBE2D4, UBE2E3, UBE2G2, UBE2J2, UBE2L3, UBE2N, UBE2V1, UBE2Z, UBLCP1, UBR4, UBXN1, UBXN6, UCHL1, UCKL1, UFL1, UFSP2, UGDH, UGP2, UHRF1, ULK1, ULK2, UMPS, UPF1, UPF2, UQCRC1, UQCRC2, USP14, USP15, USP30, USP33, USP35, USP36, USP39, USP47, USP8, USP9X, UTP18, UVRAG, VAC14, VAMP7, VAPA, VAPB, VARS1, VCAM1, VCP, VDAC1, VDAC2, VDAC3, VIM, VIPAS39, VPS13A, VPS13C, VPS13D, VPS16, VPS26A, VPS26B, VPS26C, VPS29, VPS35, VPS37A, VPS41, VPS45, VTN, VWA8, WARS1, WASHC4, WDFY1, WDHD1, WDR1, WDR12, WDR18, WDR26, WDR41, WDR45, WDR46, WDR6, WDR70, WDR77, WFS1, WIPI1, WIPI2, WRNIP1, WWOX, XIAP, XPO1, XRCC5, XRCC6, XRN1, XRN2, YARS1, YARS2, YBX1, YES1, YKT6, YME1L1, YTHDC1, YTHDC2, YTHDF2, YWHAB, YWHAE, YWHAG, YWHAH, YWHAZ, ZBTB17, ZC3H15, ZC3H18, ZC3HAV1, ZDHHC13, ZFYVE1, ZFYVE16, ZNF277, ZNF326, ZNF512, ZNF622

Column: pone.0339296.s005.xlsx-Sheet1-HIF1A
Genes (2351): ABCA1, ABCA3, ABCB1, ABCC1, ABCC8, ABCC9, ABCG2, ABL1, ACAA1, ACACA, ACACB, ACAN, ACE, ACE2, ACHE, ACKR3, ACKR5, ACLY, ACO1, ACO2, ACOT7, ACP1, ACSL3, ACTB, ACTC1, ACTG1, ACTN4, ACVRL1, ADA, ADAM10, ADAM12, ADAM17, ADAM8, ADAMTS1, ADAMTSL1, ADAR, ADCY10, ADCYAP1, ADGRD1, ADIPOQ, ADIPOR1, ADK, ADM, ADM2, ADO, ADORA1, ADORA2A, ADORA2B, ADORA3, ADRA1B, ADRA1D, ADRB2, ADRB3, ADRM1, ADSL, AFP, AGER, AGGF1, AGK, AGO2, AGPAT2, AGR2, AGT, AGTR1, AHCYL1, AHNAK, AHR, AHSP, AIFM1, AIMP1, AJUBA, AK4, AK6, AKAP1, AKAP12, AKAP8, AKAP8L, AKR1C3, AKT1, AKT2, AKT3, ALAS1, ALAS2, ALB, ALDH2, ALDOA, ALK, ALKBH5, ALOX12, ALOX15, ALOX15B, ALOX5, ALOX5AP, ALPP, AMBRA1, AMOT, AMPD3, ANG, ANGPT1, ANGPT2, ANGPT4, ANGPTL4, ANKDD1A, ANKHD1, ANKRD1, ANKRD2, ANKRD23, ANKRD37, ANKRD49, ANOS1, ANP32A, ANXA1, ANXA2, ANXA3, ANXA5, ANXA6, APAF1, APBA3, APC, APEX1, APLN, APLNR, APOA1, APOE, APOL1, APOLD1, APP, AQP1, AQP3, AQP4, AR, AREG, ARG1, ARG2, ARHGEF1, ARHGEF7, ARID1A, ARID1B, ARNT, ARNT2, ARSB, ARTN, ASAH1, ASCL2, ASGR1, ASIC5, ASNS, ASPH, ASPM, ASS1, ASZ1, ATAD2, ATAD3A, ATF1, ATF2, ATF3, ATF4, ATG12, ATG14, ATG16L1, ATG2A, ATG5, ATG7, ATG9B, ATM, ATP13A2, ATP1A1, ATP2A2, ATP5F1A, ATP5IF1, ATP6AP2, ATP6V1A, ATP7A, ATR, ATRIP, ATXN2, AURKA, AVEN, AVP, AXIN1, AXL, BACE1, BACH1, BAD, BAG1, BAG2, BAG3, BAK1, BAP1, BAX, BBC3, BCL2, BCL2L1, BCL2L11, BCL6, BCL9, BCLAF1, BDKRB2, BDNF, BECN1, BGLAP, BHLHE40, BHLHE41, BICD1, BICD2, BID, BIRC2, BIRC3, BIRC5, BIRC7, BLVRA, BMAL1, BMAL2, BMF, BMI1, BMP2, BMP4, BMP6, BMPR1A, BMPR2, BMX, BNIP3, BNIP3L, BOK, BRAF, BRCA1, BRCA2, BRD4, BSG, BTF3, BTG3, BTRC, C19orf33, C1QTNF3, C3AR1, C5AR1, CA12, CA2, CA3, CA9, CACUL1, CACYBP, CAD, CALCA, CALCRL, CALM1, CALR, CAMK4, CAMKK2, CAMP, CAND1, CANT1, CANX, CAPG, CAPN1, CAPN2, CAPN5, CAPNS1, CARD16, CARTPT, CASP1, CASP2, CASP3, CASP6, CASP7, CASP8, CASP9, CASR, CAT, CAV1, CBFA2T3, CBL, CBS, CCAR2, CCKAR, CCL11, CCL15, CCL18, CCL2, CCL20, CCL22, CCL23, CCL26, CCL28, CCL3, CCL4, CCL5, CCL8, CCN1, CCN2, CCN3, CCNA2, CCNB1, CCNC, CCND1, CCNE1, CCNG2, CCR1, CCR2, CCR3, CCR5, CCR7, CCT2, CCT3, CCT4, CCT5, CCT8, CD14, CD160, CD163, CD24, CD248, CD274, CD34, CD36, CD38, CD4, CD40, CD40LG, CD44, CD46, CD47, CD55, CD59, CD82, CD8A, CD9, CDC25A, CDC27, CDC34, CDC42, CDC42EP2, CDC6, CDCP1, CDH1, CDH2, CDH22, CDH5, CDK1, CDK2, CDK20, CDK4, CDK5, CDK6, CDK7, CDK8, CDK9, CDKN1A, CDKN1B, CDKN1C, CDKN2A, CDKN3, CDX2, CEACAM1, CEACAM5, CEBPA, CEBPB, CEBPD, CEMIP, CEMP1, CEP170, CFH, CFI, CFL1, CFLAR, CFTR, CGA, CGAS, CGB5, CHAT, CHCHD2, CHCHD4, CHD4, CHEK1, CHEK2, CHGA, CHI3L1, CHKA, CHMP4A, CHRD, CHRDL1, CHRM1, CHRM3, CHRNA7, CHUK, CIAO3, CIITA, CIRBP, CITED2, CITED4, CKAP2, CKB, CKM, CKMT1A, CKMT2, CLDN1, CLDN3, CLDN5, CLDN6, CLDN7, CLEC3B, CLEC4M, CLINT1, CLOCK, CLU, CNMD, CNN3, CNOT1, CNOT10, CNOT7, CNPY2, CNTN1, COL10A1, COL15A1, COL18A1, COL1A1, COL1A2, COL2A1, COL3A1, COL4A1, COL4A2, COL6A1, COMMD1, COMT, COPS5, COPS8, COX4I2, COX5A, COXFA4L2, CP, CPEB1, CPEB2, CPT1A, CPT1C, CR1, CREB1, CREB3, CREB3L1, CREBBP, CREBRF, CRH, CRHR1, CRP, CRYAB, CS, CSDE1, CSF1, CSF1R, CSF2, CSF3, CSK, CSNK1A1, CSNK1D, CSNK2A1, CSNK2A2, CSRP2, CST3, CTBP1, CTBP2, CTDP1, CTF1, CTH, CTNNB1, CTNNBIP1, CTNND1, CTRL, CTSB, CTSK, CTSL, CTTN, CUL1, CUL2, CUL3, CUL4A, CUL4B, CX3CL1, CX3CR1, CXADR, CXCL1, CXCL10, CXCL12, CXCL16, CXCL2, CXCL5, CXCL6, CXCL8, CXCR1, CXCR2, CXCR4, CXCR6, CXXC5, CYB5A, CYB5R3, CYBA, CYBB, CYCS, CYGB, CYP19A1, CYP1A1, CYP1B1, CYP24A1, CYP2B6, CYP2C19, CYP2E1, CYP2J2, CYP2S1, CYP3A4, CYP3A7, CYSLTR2, DAB2IP, DAPK1, DARS1, DAXX, DBNL, DCAF7, DCD, DCK, DCX, DDAH1, DDAH2, DDB1, DDB2, DDIT3, DDIT4, DDIT4L, DDR1, DDR2, DDX3X, DDX5, DDX6, DENND4C, DEPP1, DES, DFFA, DFFB, DGKB, DGKE, DGKQ, DHODH, DHRS2, DHX15, DHX32, DHX9, DIABLO, DICER1, DIMT1, DIO2, DIO3, DIPK2A, DKK1, DKK2, DLD, DLK1, DLL4, DNAH8, DNAJA1, DNAJA2, DNASE1, DNM1, DNM1L, DNM2, DNMT1, DNMT3A, DPF2, DPP4, DPY30, DPYSL3, DRD2, DRD3, DRD4, DSG2, DSP, DTNBP1, DUSP1, DUSP13B, DUSP18, DUSP19, DUSP2, DUSP6, DUX4, DVL2, DYNC1I2, DYNLT1, DYRK2, E2F1, E2F3, E2F4, E2F6, EAF2, EBNA1BP2, ECE1, EDC4, EDN1, EDN2, EDN3, EDNRA, EDNRB, EEF1A1, EEF1A2, EEF1D, EEF2, EEF2K, EFHD1, EFNA1, EFNA3, EFNB1, EFNB2, EFTUD2, EGF, EGFL7, EGFR, EGLN1, EGLN2, EGLN3, EGR1, EHD2, EHMT1, EHMT2, EIF2AK2, EIF2AK3, EIF2AK4, EIF2S1, EIF2S2, EIF3E, EIF4A1, EIF4A3, EIF4B, EIF4E, EIF4E2, EIF4EBP1, EIF4EBP2, EIF4ENIF1, EIF4G1, EIF4G2, EIF5A, EIF5A2, EIF5B, EIF6, ELANE, ELAVL1, ELF2, ELF4, ELK1, ELK3, ELL, ELOB, ELOC, ELP1, EMD, EML4, EMP2, ENDOG, ENG, ENO1, ENO2, ENO3, ENPEP, ENPP2, ENTPD1, ENTPD2, EP300, EPAS1, EPB41L1, EPCAM, EPHA3, EPHB4, EPHX2, EPO, EPOR, EPPK1, EPRS1, ERBB2, ERBB4, ERCC1, ERCC2, ERCC3, ERCC6, ERH, ERN1, ERO1A, ERRFI1, ERVW-1, ESM1, ESR1, ESR2, ESRRA, ESRRB, ESRRG, ETS1, ETV3, ETV4, ETV7, EWSR1, EXO1, EXOSC10, EZH2, EZR, F12, F2, F2R, F2RL1, F3, F5, F7, FAAH, FABP1, FABP12, FABP3, FABP4, FABP5, FADD, FAM162A, FAS, FASLG, FASN, FBL, FBLN5, FBN1, FBP2, FBXL14, FBXO10, FBXO11, FBXW7, FCAR, FCER1G, FCGR1A, FCGR3B, FECH, FEM1B, FGF1, FGF11, FGF2, FGF21, FGF7, FGF8, FGF9, FGFR1, FGFR2, FGFR3, FGFR4, FGR, FH, FHL1, FHL2, FHL3, FKBP1A, FKBP8, FLCN, FLNA, FLNC, FLT1, FLT3, FLT4, FMN2, FMR1, FN1, FNDC1, FNDC3B, FOS, FOSB, FOSL1, FOSL2, FOXA1, FOXA2, FOXC1, FOXM1, FOXO1, FOXO3, FOXO4, FOXP1, FOXP3, FOXRED2, FSCN1, FST, FSTL1, FSTL3, FTH1, FTL, FTMT, FTO, FUNDC1, FURIN, FXN, FXR2, FZD4, G3BP1, G3BP2, G6PD, GAA, GAB1, GABARAP, GAD1, GADD45A, GANAB, GANC, GAP43, GAPDH, GAR1, GAS6, GAST, GATA1, GATA2, GATA3, GATA4, GATA6, GBE1, GCG, GCLC, GCLM, GCM1, GDF15, GDF2, GEMIN5, GFAP, GFER, GH1, GHRL, GJA1, GJA3, GLI1, GLIS1, GLO1, GLRX, GLS, GLUD1, GLUL, GNAS, GPD1L, GPER1, GPI, GPR4, GPS1, GPS2, GPT, GPX1, GPX3, GRB2, GREM1, GRIN1, GRIN2B, GRK2, GRM3, GRN, GSDMC, GSDME, GSK3A, GSK3B, GSN, GSR, GSS, GSTM1, GSTP1, GTF3A, GTF3C3, GYS1, GZMB, H2AX, H2BC13, H2BC26, H3C1, H3C14, H4C16, HACE1, HADHA, HAMP, HAS2, HAVCR1, HAVCR2, HAX1, HBA1, HBA2, HBB, HBEGF, HBG1, HBG2, HCRT, HDAC1, HDAC2, HDAC3, HDAC4, HDAC5, HDAC6, HDAC7, HDAC8, HDAC9, HDC, HDLBP, HEPH, HERC1, HERC2, HES1, HEXIM1, HEY2, HFE, HGF, HGFAC, HIF1AN, HIF3A, HIGD1A, HIGD1B, HIGD1C, HIGD2A, HIGD2B, HILPDA, HIPK1, HIPK2, HJV, HK1, HK2, HLA-DRB1, HLA-G, HLF, HMBS, HMGA1, HMGA2, HMGB1, HMGB3, HMGCR, HMOX1, HMOX2, HNF1A, HNF1B, HNF4A, HNRNPA1, HNRNPA2B1, HNRNPA3, HNRNPAB, HNRNPD, HNRNPL, HNRNPM, HNRNPU, HNRNPUL1, HOOK1, HOXA9, HP, HP1BP3, HPRT1, HPSE, HRAS, HRK, HSD11B2, HSF1, HSF2, HSP90AA1, HSP90AB1, HSP90B1, HSPA14, HSPA1A, HSPA1B, HSPA2, HSPA4, HSPA5, HSPA8, HSPA9, HSPB1, HSPB6, HSPB8, HSPD1, HSPG2, HTR1A, HTR1B, HTR2A, HTR2B, HTR2C, HTR3A, HTRA2, HTRA3, HUWE1, HYOU1, IBSP, ICAM1, ID1, ID2, IDE, IDH1, IDH2, IDO1, IFI27, IFIH1, IFNA1, IFNB1, IFNG, IFT88, IGF1, IGF1R, IGF2, IGF2BP1, IGF2BP2, IGF2BP3, IGF2R, IGFBP1, IGFBP2, IGFBP3, IGFBP5, IGFBP6, IGL, IHH, IKBKB, IKBKG, IL10, IL11, IL13, IL15, IL17A, IL17RC, IL18, IL18R1, IL18RAP, IL1A, IL1B, IL1R1, IL1R2, IL1RAPL2, IL1RN, IL2, IL20, IL20RB, IL22, IL3, IL33, IL4, IL5, IL6, IL7, ILF3, ILK, ILKAP, ING4, ING5, INHA, INHBA, INS, INSIG2, INSL6, INSR, IPO4, IPO7, IRAK1, IREB2, IRF1, IRF3, IRF4, IRS1, IRS2, ISCU, ISG15, ITGA2, ITGA3, ITGA4, ITGA5, ITGA6, ITGAL, ITGAM, ITGAV, ITGB1, ITGB2, ITGB3, ITPR1, ITPR2, IVL, JAG1, JAG2, JAK1, JAK2, JAK3, JMJD6, JMY, JUN, JUNB, JUND, JUP, KAT2B, KAT5, KCNA2, KCNA5, KCNB1, KCNH2, KCNJ11, KCNJ5, KCNJ8, KCNK2, KCNK3, KCNK9, KCNMA1, KCNMB1, KCNMB2, KCNN2, KCNN3, KCNS3, KDM1A, KDM3A, KDM4A, KDM4B, KDM4C, KDM5A, KDM5B, KDM6A, KDM6B, KDR, KEAP1, KHSRP, KIF11, KIF16B, KIT, KITLG, KLF1, KLF15, KLF16, KLF2, KLF4, KLF5, KLF6, KLF8, KLHL20, KLK1, KLK3, KMT2A, KNG1, KPNA1, KPNA3, KPNA6, KPNB1, KRAS, KRT1, KRT14, KRT17, KRT18, KRT19, LACTB, LAMA3, LAMA4, LAMP2, LAMP3, LAMTOR1, LATS1, LATS2, LCK, LCN2, LDHA, LDHB, LDLR, LEP, LEPR, LGALS1, LGALS3, LGALS3BP, LGALS8, LGMN, LHCGR, LIF, LIG4, LIMD1, LIN28A, LMNA, LONP1, LOX, LOXL1, LOXL2, LPIN1, LPL, LRG1, LRIG1, LRP1, LRP5, LTA, LYN, LZTS3, MACIR, MAD1L1, MADD, MAFB, MAG, MAGED1, MAGED2, MAML1, MAML3, MANF, MAOA, MAP1LC3A, MAP1LC3B, MAP2, MAP2K1, MAP2K2, MAP2K3, MAP2K4, MAP2K6, MAP2K7, MAP3K1, MAP3K11, MAP3K2, MAP3K5, MAP3K7, MAP3K8, MAP4, MAP7D3, MAPK1, MAPK10, MAPK12, MAPK14, MAPK3, MAPK7, MAPK8, MAPK8IP1, MAPK9, MAPKAPK2, MAPT, MARCHF5, MARCO, MASP2, MAT2A, MATR3, MAX, MAZ, MB, MBL2, MBNL2, MBP, MCAM, MCL1, MCM3, MCM6, MCM7, MDH2, MDK, MDM2, MDM4, MECP2, MED1, MED12, MED13, MED14, MED15, MED16, MED23, MED26, MEF2C, MEF2D, MELTF, MET, METTL14, METTL3, METTL4, MFF, MFN2, MGARP, MICA, MICB, MIF, MITF, MKI67, MKNK1, MKRN1, MLC1, MLH1, MLLT3, MLST8, MME, MMP1, MMP12, MMP13, MMP14, MMP15, MMP17, MMP2, MMP3, MMP7, MMP8, MMP9, MOV10, MPC1, MPHOSPH10, MPL, MPO, MPP1, MPZ, MRE11, MRPL37, MRPL49, MRPL50, MRPL52, MRPL58, MRPS17, MRPS7, MSBP1, MSH2, MSH3, MSH6, MSR1, MST1, MST1R, MT-CO1, MT-CYB, MT-ND1, MT-ND6, MT2A, MT3, MTA1, MTA2, MTDH, MTF1, MTHFR, MTOR, MUC1, MUC17, MUC3A, MUC4, MUC5AC, MUC5B, MVP, MXD1, MXI1, MYBL2, MYC, MYCN, MYH9, MYL2, MYLK3, MYO1B, MYOCD, MYOD1, MYOG, MYOM2, NAA10, NAA20, NACA, NAGLU, NAMPT, NANOG, NAP1L4, NASP, NBN, NCAM1, NCAPD3, NCAPG, NCBP2AS2, NCOA1, NCOA2, NCOA3, NCOA4, NCOR1, NCSTN, NDN, NDNF, NDP, NDRG1, NDRG2, NDRG3, NDUFA13, NDUFA5, NDUFS2, NDUFS4, NECAB3, NEDD8, NEDD9, NES, NEU1, NF1, NF2, NFAT5, NFATC2, NFATC3, NFE2, NFE2L2, NFIA, NFKB1, NFKBIA, NGB, NGF, NGFR, NKX2-1, NKX2-5, NKX3-1, NLRP3, NMBR, NME1, NME2, NODAL, NOL3, NOLC1, NONO, NOP2, NOP53, NOS1, NOS2, NOS3, NOTCH1, NOTCH2, NOTCH3, NOTCH4, NOX1, NOX4, NPAS1, NPAS2, NPAS3, NPEPPS, NPM1, NPPA, NPPB, NPPC, NPR1, NPR2, NPR3, NPTX1, NPY, NPY1R, NQO1, NR1H2, NR1H4, NR1I2, NR1I3, NR2E1, NR2F2, NR3C1, NR4A1, NR4A3, NR6A1, NRAS, NRF1, NRG1, NRN1, NRP1, NRP2, NSD2, NT5E, NTN1, NTRK1, NTRK2, NTS, NUAK1, NUCLEOLIN, NUDT1, NUFIP2, NUTF2, ODC1, OGDH, OGDHL, OGG1, OGT, OPA1, OPRD1, OPRK1, OPTC, ORAI1, OS9, OSM, OSR1, OTUB1, OTUD5, OTUD7B, OXT, P2RX1, P2RX2, P2RX3, P2RX7, P2RY1, P2RY11, P4HA1, P4HA2, P4HB, P4HTM, PADI2, PADI4, PAK1, PAPPA2, PARK7, PARN, PARP1, PAX2, PAX3, PBK, PC, PCBP1, PCK1, PCK2, PCMT1, PCNA, PDCD1, PDCD10, PDCD4, PDCL3, PDE4A, PDE5A, PDGFA, PDGFB, PDGFRA, PDGFRB, PDHA1, PDIA2, PDK1, PDK3, PDK4, PDLIM1, PDP1, PDPK1, PDPN, PECAM1, PEG3, PER1, PER2, PFKFB2, PFKFB3, PFKFB4, PFKL, PFKM, PFKP, PGAM1, PGAM5, PGD, PGF, PGK1, PGR, PHB1, PHB2, PHF8, PHLDA2, PHLPP1, PHOX2B, PIAS2, PIAS3, PIAS4, PIEZO2, PIF1, PIGF, PIK3C2A, PIK3CA, PIK3CB, PIK3CD, PIK3CG, PIK3R1, PIM1, PIM2, PIN1, PINK1, PITRM1, PITX1, PKM, PLA2G2A, PLA2G4A, PLA2G6, PLAGL1, PLAGL2, PLAT, PLAU, PLAUR, PLCB2, PLCG1, PLD1, PLD2, PLEKHN1, PLIN2, PLK3, PLK4, PLOD1, PLOD2, PLS3, PLTP, PLXNB1, PMAIP1, PML, PNPLA2, PNPO, POLB, POLDIP2, POLE, POLI, POLR1C, POLR2A, POMC, POR, POSTN, POU2F1, POU5F1, PPARA, PPARD, PPARG, PPARGC1A, PPFIA4, PPIB, PPIG, PPP1CA, PPP1CB, PPP1CC, PPP1R10, PPP1R12A, PPP1R3C, PPP1R8, PPP2CA, PPP2R1A, PPP2R1B, PPP3CA, PPP5C, PRDX1, PRDX2, PRDX3, PRDX5, PRDX6, PRKAA1, PRKAA2, PRKAB1, PRKACA, PRKAG1, PRKAR2B, PRKCA, PRKCB, PRKCD, PRKCE, PRKCZ, PRKDC, PRKG1, PRKN, PRL, PRMT1, PRMT5, PRNP, PROK1, PROM1, PROX1, PRPF19, PRPF6, PRPF8, PRSS23, PRSS57, PSEN1, PSEN2, PSENEN, PSIP1, PSMA1, PSMA2, PSMA3, PSMA4, PSMA5, PSMA6, PSMA7, PSMB1, PSMB2, PSMB3, PSMB4, PSMB5, PSMB6, PSMB7, PSMC1, PSMC2, PSMC3, PSMC4, PSMC5, PSMC6, PSMD1, PSMD10, PSMD11, PSMD12, PSMD13, PSMD14, PSMD2, PSMD3, PSMD4, PSMD6, PSMD7, PSMD8, PTAFR, PTBP1, PTBP3, PTEN, PTGER1, PTGER2, PTGER4, PTGES, PTGES3, PTGIS, PTGS1, PTGS2, PTHLH, PTK2, PTK2B, PTK6, PTPA, PTPMT1, PTPN1, PTPN11, PTPN3, PTPN6, PTPRB, PTPRC, PTPRZ1, PTS, PTX3, PUM1, PURA, PUS1, PVALB, PXN, PYGL, PYY, QSOX1, RAB11FIP4, RAB22A, RAC1, RACK1, RAD17, RAD21, RAD51, RAF1, RAI14, RALBP1, RAMP1, RAMP2, RANBP6, RANGAP1, RAP1A, RARB, RARRES2, RASA1, RASAL1, RASSF8, RB1, RBBP4, RBBP5, RBBP6, RBBP7, RBCK1, RBM14, RBM3, RBM38, RBPJ, RBX1, RCAN1, RDH12, RECK, RELA, RELB, RELN, REN, REST, RET, RETN, RETNLB, RFC2, RGCC, RGS2, RGS4, RGS5, RHEB, RHO, RHOA, RHOB, RHOD, RHOT1, RHOT2, RICTOR, RIGI, RNASE4, RNASEL, RNASET2, RND3, RNF20, RNF213, RNF31, RNF4, RNF40, RNF7, ROBO4, ROCK1, ROCK2, ROR1, ROR2, RORA, ROS1, RPA1, RPAP3, RPL11, RPL13, RPL13A, RPL14, RPL18, RPL19, RPL23, RPL23A, RPL24, RPL27, RPL27A, RPL28, RPL3, RPL34, RPL4, RPL5, RPL7, RPL8, RPL9, RPLP0, RPS12, RPS14, RPS19, RPS23, RPS24, RPS27A, RPS4X, RPS4Y1, RPS6, RPS6KB1, RPS7, RPS8, RPSA, RPTOR, RRAD, RRM1, RRM2B, RSAD2, RSF1, RTEL1, RTF1, RTN4, RUNX1, RUNX1T1, RUNX2, RUNX3, RUVBL1, RUVBL2, RWDD3, RXRA, RYR1, RYR2, RYR3, S100A1, S100A10, S100A11, S100A12, S100A2, S100A4, S100A8, S100A9, S100B, S1PR1, S1PR3, SAFB, SAP30, SARDH, SART1, SART3, SAT1, SAT2, SCAP, SCD, SCG2, SCGB1A1, SCN2A, SCN5A, SCNN1B, SCO1, SCO2, SDCBP, SDHA, SDHB, SDHC, SDHD, SEL1L, SELE, SELENBP1, SELL, SELP, SEM1, SEMA3A, SEMA3F, SEMA4A, SEMA4B, SEMA4D, SEMA7A, SENP1, SENP3, SEPTIN9, SERBP1, SERPINA1, SERPINA3, SERPINA4, SERPINB5, SERPINC1, SERPINE1, SERPINF1, SESN2, SETD1A, SETD2, SETD7, SETX, SF3A3, SF3B4, SFPQ, SFRP2, SFTPA1, SFTPA2, SFTPB, SFTPC, SFTPD, SGCB, SGK1, SH2D3A, SH2D3C, SH3KBP1, SHARPIN, SHC1, SHC3, SHH, SHMT2, SHQ1, SIAH1, SIAH2, SIM1, SIM2, SIN3A, SIRT1, SIRT2, SIRT3, SIRT6, SIRT7, SKA1, SKA3, SKP1, SKP2, SLC11A1, SLC11A2, SLC12A2, SLC16A1, SLC16A3, SLC16A4, SLC16A7, SLC17A5, SLC19A3, SLC1A1, SLC1A2, SLC1A3, SLC1A5, SLC20A1, SLC22A2, SLC22A5, SLC25A10, SLC25A37, SLC29A1, SLC29A2, SLC2A1, SLC2A12, SLC2A2, SLC2A3, SLC2A4, SLC31A1, SLC35H1, SLC38A1, SLC38A2, SLC46A1, SLC4A1, SLC51A, SLC51B, SLC5A1, SLC6A4, SLC7A1, SLC7A11, SLC7A5, SLC8A1, SLC8A2, SLC8A3, SLC9A1, SLC9A6, SLCO1B3, SLPI, SMAD2, SMAD3, SMAD4, SMARCA2, SMARCA4, SMARCA5, SMARCB1, SMC1A, SMCHD1, SMG1, SMN2, SMO, SMPD1, SMYD3, SNAI1, SNAI2, SNCA, SNCG, SNRNP200, SNRPB, SNRPD1, SNRPD3, SNU13, SNW1, SOAT1, SOCS3, SOD1, SOD2, SOD3, SOHLH2, SON, SORL1, SOST, SOX12, SOX17, SOX2, SOX6, SOX9, SP1, SP3, SPAG4, SPARC, SPATA18, SPECC1L, SPHK1, SPHK2, SPHKAP, SPI1, SPINT2, SPON1, SPOP, SPP1, SPRY2, SPTLC1, SQSTM1, SRC, SREBF1, SREBF2, SRF, SRPK1, SRPRB, SRRM2, SRSF1, SRSF3, SRSF6, SSRP1, SST, ST6GAL1, STAR, STAT1, STAT3, STAT5A, STAT5B, STAU1, STC1, STC2, STIM1, STING1, STIP1, STK11, STK24, STK26, STK38L, STK4, STMN1, STOM, STRAP, STRBP, STRN3, STUB1, SULF1, SUMO1, SUMO2, SUMO3, SUV39H1, SUV39H2, SUZ12, SYK, SYP, TAC1, TACC3, TACR2, TAFAZZIN, TAGLN, TAGLN2, TAL1, TARBP2, TBL1X, TBL1XR1, TBL2, TCF3, TCF4, TCF7L2, TCOF1, TCP1, TDO2, TDRD9, TEAD1, TEAD4, TEK, TERT, TET1, TET2, TET3, TF, TFAM, TFAP2A, TFE3, TFF1, TFF2, TFF3, TFPI, TFR2, TFRC, TGFA, TGFB1, TGFB2, TGFB3, TGFBI, TGFBR1, TGFBR2, TGFBR3, TGIF1, TGM2, TH, THBD, THBS1, THPO, THY1, TIAL1, TIE1, TIGAR, TIMP1, TIMP2, TIMP3, TJP1, TJP2, TKT, TKTL1, TLL1, TLR2, TLR3, TLR4, TLR6, TLR7, TLR9, TM9SF4, TMBIM6, TMEM126B, TMEM204, TMPRSS2, TMPRSS6, TMSB4X, TMTC2, TNC, TNF, TNFAIP3, TNFRSF10A, TNFRSF10B, TNFRSF10C, TNFRSF10D, TNFRSF11A, TNFRSF11B, TNFRSF12A, TNFRSF1A, TNFSF10, TNFSF11, TNFSF12, TNFSF13B, TNKS, TNKS2, TNRC6A, TNRC6B, TOLLIP, TOMM20, TOMM40, TOP1, TOP3A, TP53, TP53BP2, TP53INP1, TP63, TP73, TPH1, TPI1, TPM2, TPM3, TRA2A, TRA2B, TRAF3, TRAF5, TRAF6, TRAK1, TRAK2, TRAP1, TREM1, TRIB3, TRIM22, TRIM28, TRIM33, TRIM44, TRIP11, TRPA1, TRPC1, TRPC3, TRPC4, TRPC6, TRPM2, TRPM7, TRPV4, TSC1, TSC2, TSC22D3, TSGA10, TSLP, TSPAN12, TSPAN32, TSPYL1, TSPYL2, TUBA1A, TUBB, TUBB3, TUBB6, TUFT1, TUG1, TWIST1, TWIST2, TXN, TXN2, TXNDC5, TXNIP, TXNRD1, TXNRD2, TYK2, TYMP, TYMS, UACA, UBA1, UBA52, UBAP2, UBAP2L, UBB, UBC, UBE2D1, UBE2D2, UBE2D3, UBE2E1, UBE2E3, UBE2I, UBE2K, UBE2N, UBE2O, UBE2T, UBE3A, UBQLN1, UBR5, UBXN1, UBXN7, UCHL1, UCN, UCN2, UCN3, UCP1, UCP2, UCP3, UGCG, UGDH, UGP2, ULK1, UNC5B, UQCC3, UQCR10, UQCRB, UQCRFS1, UROS, USF1, USF2, USP10, USP13, USP15, USP19, USP20, USP22, USP24, USP28, USP29, USP33, USP37, USP38, USP47, USP7, USP8, UTRN, UTS2R, VASH1, VASN, VASP, VAV3, VBP1, VCAM1, VCAN, VCL, VCP, VDAC1, VDAC2, VEGFA, VEGFB, VEGFC, VEGFD, VHL, VHLL, VIM, VIP, VIPR1, VLDLR, VMP1, VRK2, VSIR, VTCN1, VTN, VWCE, VWF, WARS1, WDR26, WDR5, WDR77, WDR83, WNT1, WNT10B, WNT5A, WRNIP1, WSB1, WT1, WTAP, WTIP, WWOX, WWTR1, XBP1, XDH, XIAP, XPO1, XRCC1, XRCC4, XRCC5, XRCC6, YAP1, YBX1, YBX3, YME1L1, YTHDC1, YTHDF1, YTHDF2, YWHAB, YWHAG, YWHAH, YWHAQ, YWHAZ, YY1, ZBTB2, ZBTB33, ZC3H12A, ZC3H18, ZEB1, ZEB2, ZFP36, ZFP36L1, ZFP36L2, ZNF195, ZNF217, ZNF408, ZNF420
